Paper: PMC12433354
Source: Rummagene, which extracts columns of genes from supplementary tables. Genes are given as human symbols even where the study used another organism, and not in the table's order.

Column: 12035_2025_Article_5101.nxml-Table_1-MR
Genes (14): TMEM163, VKORC1, PLEKHM1, GPNMB, IDUA, PRSS53, WNT3, HSD3B7, TMEM175, LRRK2, MAPT, DGKQ, SNCA, STX1B

Column: 12035_2025_5101_MOESM2_ESM.pdf-3-exposure
Genes (10): BCKDK, CCDC158, CD38, BACE2, ARL17B, ARHGAP27, BST1, DGKQ, ARL17A, ADORA2B

Column: 12035_2025_5101_MOESM2_ESM.pdf-4-exposure
Genes (7): ZBED11, FAM47E, ELOVL7, ERCC8, GAK, GPNMB, FDFT1

Column: 12035_2025_5101_MOESM2_ESM.pdf-5-exposure
Genes (6): IDUA, GPNMB, IGSF9B, HSD3B7, KANSL1, IRF2BP1

Column: 12035_2025_5101_MOESM2_ESM.pdf-8-exposure
Genes (10): PLEKHM1, NSF, NUP42, PRSS36, MAPT, NCOR1, NUCKS1, MCCC1, MMRN1, PRSS53

Column: 12035_2025_5101_MOESM2_ESM.pdf-11-exposure
Genes (7): STX1B, SNCA, STX4, TMEM163, SLC45A3, SMIM15, STBD1

Column: 12035_2025_5101_MOESM2_ESM.pdf-12-exposure
Genes (5): VKORC1, TTC19, WNT3, TMEM163, TMEM175

Column: 12035_2025_5101_MOESM2_ESM.pdf-16-exposure
Genes (17): ADORA2B, NUP42, KAT8, DGKQ, ZBED11, GPNMB, ARHGAP27, RNF40, MAPT, FAM47E, BCKDK, IGSF9B, GAK, RAB29, IDUA, KANSL1, MMRN1

Column: 12035_2025_5101_MOESM2_ESM.pdf-17-exposure
Genes (15): PRSS53, ZNF668, ZSWIM7, STX4, PLEKHM1, ELOVL7, TMEM175, WNT3, HSD3B7, ZNF646, STX1B, SNCA, TTC19, TMEM163, VKORC1
